Paper: PMC10030784 (part 1 of 8)
Gene lists read by software from the paper's tables and supplementary files (Rummagene). Names were converted to human gene symbols, whatever the organism studied; row order is not kept.

Column: 41598_2023_31797_MOESM8_ESM.xls-Table_S7-Table_S7_Univariate_logistic_regression_analysis_for_the_ten-gene_model
Caption: predictive power (N = 19, univariate logistic regression test, P < 0.05) (Supplementary Table **S7**)  Supplementary Table S7
Genes (12): SLC8A2, ACSM1, DHX58, RHEBL1, B4GALT4, IFNA5, OR5B3, OR10G8, GALNT13, EPHB3, DIP2B, MARVELD3

Column: 41598_2023_31797_MOESM3_ESM.xls-Table_S2-Unnamed_1
Caption: To investigate the functional differentiation of leukocytes upon VLH exposure, 1644 genes (Supplementary Table **S2**)  Supplementary Table S2
Genes (1644): PIGQ, BCL2, OSBPL5, RGS1, SCIMP, DDHD2, PRKCQ, DCAF12, ZSCAN30, P2RX1, SNX10, SHKBP1, CEP57, SEMA4A, NVL, SH2D1A, EFHC1, MAP2K3, SLC8A1, FAM78A, SAMD3, UBE2O, CFAP36, CEBPB, CEP128, SRSF5, TM9SF2, WDR48, CCNB1, MPDU1, MON1B, PSMB6, PPM1F, TOLLIP, RNPC3, ABCA3, HSP90B1, ACADSB, C1QB, SASH3, CCDC124, TSNAX, NDC80, MGLL, FBXO4, GNB2, TCERG1, VPS25, RABGGTB, ZNF185, FLNA, AKNA, CNNM4, JAM3, PTGS1, ST3GAL2, ALG6, TMEM45B, LYPD2, TMTC3, TSPYL2, PRPF39, CDK1, TYMS, ALOX12, CPNE3, HBS1L, LGALS2, CDK14, HAVCR1, NHERF1, TMEM141, MARCKS, JUN, CA1, TTC14, PFKL, TALDO1, JAK2, SESN1, KNSTRN, CDCA7L, SLC2A3, ANLN, RANBP6, PIK3IP1, IRF4, MLF2, PRDX5, NCAPG, CHST15, CAMK1, KLHDC8B, TMEM160, ZWINT, EIF3K, LPCAT2, TUBG1, PCIF1, SYNE1, MYDGF, CLEC7A, LTA, MFN1, KIAA2013, GNPDA2, FCRL5, RAD51AP1, LRP10, DOK1, BPGM, ICOS, GPKOW, SLC46A3, DPP4, SLC35B2, NMD3, MCM7, ASCC1, SHQ1, COX5A, SLC1A5, NUSAP1, ADGRE2, KIR2DL5A, CCDC25, CTSD, COLGALT1, ATL2, HIVEP3, ZNF24, MYBL2, MT1E, FCGRT, LST1, PHF11, TRIP13, SLC38A12, NAA25, ARHGAP30, BCL2A1, LILRA5, CAMK4, RPS12, PDE5A, MRM1, FIG4, PRF1, UFL1, ACADS, FAU, KIFC1, CLNS1A, HSPD1, TMTC2, F13A1, PAXBP1, C5AR2, ZNF33A, TPP1, CEP295, CD5, MIMS1, CD200R1, PLA2G4A, ACADM, TRUB2, TRAF3IP2, EGR2, NT5E, DNTTIP1, YTHDC2, CD200, TUBA1B, DNAJC14, MAPKAPK3, MAFB, MAPK9, SLC44A1, GCNT1, ZNF649, GBGT1, CCNE1, PHGDH, CNN2, RAB35, NAPRT, RACGAP1, CLEC2D, ATF1, TSLIG3A, APOOL, LILRB2, POLI, PHF1, TIA1, CSF2RB, ZNF566, SLC2A6, LDLRAP1, IFIT3, FGR, EMILIN2, DLGAP5, EXOSC8, RRS1, TNFAIP3, SPON2, HSF2, CCR2, IFRD1, GAB1, CD274, ITK, KIF11, ADCY7, C3AR1, MAP1S, TMEM256, SECTM1, ZRANB2, ITGAX, TOMM20, AURKA, ZDHHC17, ANK1, UHRF2, ATG2B, HRH4, INTS8, HNRNPA1L2, THADA, IMPA1, CDC42BPB, CASP5, SART1, CD47, SSBP2, SETDB2, SH2D2A, SH2D1B, P2RY12, CASK, VPS72, SIGLEC9, C2, AP3M2, CEP55, SLC4A1, CRTAM, NEMF, CD36, ATP8A1, RBP7, TLR10, RECQL, CHURC1, P2RX7, RPS7, PPP1R10, SIDT2, THUMPD1, DDX5, SREBF2, ZMIZ1, CROT, FKTN, PCTP, PF4, CDCA8, FLII, HBB, WDR75, STAT4, OMG, LRRC25, AKR1B1, RGS6, CDC34, IL7R, DEDD2, DCP1B, NOC2L, ZNF267, C1QTNF9, EPSTI1, BRIP1, DCAKD, CKS2, TPI1, DPH6, JCHAIN, KLHL3, DDIT4, SIT1, ZNF84, CLPTM1L, RAP2B, EIF4A2, CLEC1B, ITGB3, RNF40, SUPT7L, VAMP1, TUBE1, SPARC, FAM111A, WDR47, MSL3, PHF5A, RIN3, ABCA5, ECT2, INPP4B, LRP6, FUS, TREML1, JUP, PRAM1, CSGALNACT1, TADA3, CD22, TCF7, MACC1, ADORA2A, CSK, NEDD8, ENTPD1, ZNF470, CD86, MTHFD2, TUBB4B, SELENBP1, CTLA4, HBG2, ORC5, OGT, STAMBPL1, POGLUT1, NFE2, EHD1, KDM3A, POT1, SENP7, CCNT1, ZBTB35, LY6E, RIN2, PDGFRB, PRIM2, PRKACA, DSC1, ABLIM3, KIF23, TPX2, EHD3, DDX10, LY9, YIF1A, MORF4L2, PPT1, BCKDHB, NT5DC2, PDGFA, TRAF5, TGM2, PIEZO1, CLEC12B, RRM1, ARAP1, ZKSCAN8, GINS1, GBP2, TRPC1, ATG101, IL17RA, BBS9, PSMC5, HABP4, ITGB2, TAP1, KLHL7, PPIL4, EPC2, PBX1, TRAM2, PXN, CTSO, PNPO, ANK3, ABHD14A, S1PR4, CDC25A, RBM7, DOCK5, HLA-DOB, VPS45, CSTF2, ZNF44, SLC18B1, EXOSC9, MED23, PLOD2, POU2F2, CACTIN, UPF1, NID1, OAS1, ASF1B, MRPL45, TPK1, RBM45, TSPAN14, RAB24, ATM, ST13, LRRC47, FSTL1, CCNK, NRGN, FAXDC2, BCL11B, TFRC, GGH, ADHFE1, OXNAD1, TGFB1, STX17, PYROXD1, VRK1, BMP6, EMC4, FAM20C, ARHGAP1, SERTAD1, SULF2, BCL6, CLU, ENDOD1, USP47, RCAN3, ALDH3B1, ATP1B1, KCTD7, ACOT8, AIF1, PRPF19, RBM25, ITGA2, CGB1, OXCT1, KLRB1, RRN3, CLIC1, TUBB, HDGF, AUTS2, RAD9A, OSBPL9, KIF15, VNN2, PLOD3, RRP12, RFESD, GSK3A, MYO1G, ARHGEF11, MEF2D, BAG6, TRIM21, PDE3B, KIF4A, CCL28, RBM5, ZFAND1, NUFIP1, NLRP12, CCL4, TSR2, SUMO4, CARF, KCNAB2, LUC7L3, ADAM15, G2E3, EMD, MYBL1, RFC3, ZNF43, SLC35D1, PPIB, TMT1A, RPS27L, ABCB7, IL10RA, IL27RA, AK5, RAB39A, RIPK2, KCTD12, LGALS9C, CCDC59, GCC2, NSMCE2, SRF, COPS2, NEK2, KIF2C, HBD, RWDD2A, BIRC3, SLC46A1, KLHDC2, SPINT1, MS4A1, KIF1C, PLBD2, GRB10, H6PD, IKBKG, PEBP1, SORT1, CALR, NOTCH1, TSC2, MLXIP, EGF, SPI1, EMB, SMYD2, RHOH, ARHGAP27, HMMR, SMARCAD1, ZNF277, ACTL6A, HMGCS1, IFT38, LCK, DMTF1, CDC20, DPP9, MTSS1, CCDC71, SNAPIN, RNF157, SWT1, FCMR, TADA2B, BSG, ATXN2L, HSF1, SKP1, SUPT3H, BAK1, FBXO5, PIGU, RPAP2, CD2, CD1C, PNPLA6, ARHGDIA, WBP2, DTL, FOXO4, ERP29, RHOC, TCEA1, ZNF689, MALT1, PMPCB, SMPD4, CRLF3, AKT2, SNRPA1, IFITM3, HELB, ZNF484, GOLGA4, SRSF11, POU2AF1, NR3C2, CHERP, FHL1, SRM, TARBP1, SLA2, ASPHD2, UBD, HEMGN, LY6G6F, DYSF, GBP5, SPATS2L, GNLY, CBR1, RAPH1, ALKBH7, VDAC3, RAB18, NPHP3, BID, PARP15, VN1R4, CHMP4B, PNN, KDELR2, IBTK, SDC3, MAP1A, TAF15, BUB1, STK40, CD59, CNOT8, UBA3, SATB1, DMTN, PCID2, TOX, RNF19A, PYCR2, AGAP2, PTCD3, MVP, MLEC, PLCG1, CLEC10A, VAMP4, FABP5, FCRL1, DHFR, PGM3, RAD23A, ZYX, TAPBP, PIGK, FOXP1, IKZF2, ITGA2B, IRF7, FGD2, NEO1, CENPF, ZC3H11A, LILRA1, CALD1, SOCS1, SULT1B1, STT3A, NAGA, POLQ, SLAMF8, MED6, GTF2F2, DHCR24, USP15, HSPA13, TSHR, OFD1, SQLE, CASP8, HSPA1B, RGS18, MOB4, IRF5, SIKE1, MDH2, NKTR, GMNN, LMO2, CKS1B, SAR1B, PADI2, PSMB10, PTPRJ, FMO4, ITGA4, FHIT, SYTL4, ENO2, WSB1, RICTOR, CEP85L, GSDMB, VPS13A, FASN, HNRNPUL2, HEMK2, CCNL1, ELP4, PACS1, ZDHHC6, SF3B1, CTSL, RNMT, ENSA, CLYBL, GYPA, THEM4, HBA2, NOD2, CCDC186, MED16, GPR162, ANKRD49, RRBP1, LBH, CD300C, STAG1, UBR7, HJURP, RILPL2, HACD3, CLEC4D, IL32, SHC1, MAP1B, PFKFB3, MGAT4A, DYNLL1, LMO7, RPS27A, MBLAC2, CTSZ, BTF3L4, TRMT61B, PROS1, PLXND1, CKAP2L, RAB1B, ST14, CDIPT, LRRC37B, SOCS3, ARPC1B, LACTB2, GSN, APBB1, TNFSF4, HSPA5, SF3A1, UGCG, LAP3, CPED1, MIS12, CARM1, IFI6, GPX1, FRRS1, TK1, CCDC14, COBLL1, PIGF, TRAF1, CD3D, HNRNPA0, NRROS, RPL32, TNF, SHCBP1, LAMTOR2, SNAP29, FANCD2, CEP97, SLC12A9, XAF1, ZNF780A, TIMCC, OXTR, STAB1, BCAT2, ZNF235, TTC3, CCR7, CD3G, TPD52L2, THEMIS, RINT1, ZBTB3, NUP107, LTBP1, ZBTB7A, LZTFL1, AAMP, SKA1, TRIM25, JUNB, FBXW7, MPP1, ZNF574, FHL3, LCLAT1, TJP2, IQCB1, HK1, SLC38A1, GPSM3, CMPK2, NFE2L2, ANPEP, CENPI, AGPAT3, RBM48, RORA, SGK1, SPRYD3, GP6, RING1, HIF1A, STXBP4, ALDH1A1, MRPL11, ZNF10, EPHA4, UNC93B1, RCL1, APOO, CPNE8, TIMP2, KLHL14, NSMCE4A, HPS3, MAPK13, SIGLEC10, PARP9, ZNF512, ADGRE3, CHAC2, BCAT1, SNN, PRMT9, PRICKLE3, SLC30A1, SNCA, BCLAF1, CD40LG, ZFC3H1, TNFRSF1A, TWSG1, CCNE2, CMTM5, EZH2, GABPB1, BRWD1, MAN1A1, ISOC2, FOSB, BTK, DNASE2, TUBB6, LIMK1, COPS7A, S100A6, PGRMC1, DGKA, CYSLTR1, PRC1, GFRA2, DDX18, NEURL1, MYD88, MCOLN2, HAUS6, NLRC4, TMEM106B, HK3, DHRS9, RRAS, PPIL3, XRN2, CYB5R3, P2RY10, RAD51, TDP2, SELL, NAA16, EXO1, UBE2T, ASPM, NAGK, PRKAR2B, PDK1, KLF16, YIF1B, NDUFA13, CLDND1, HELLS, ACVR1C, CD164, CD180, UBXN4, MIOS, TMC8, LGALS8, KTI12, NCALD, ZNF529, SYT11, EML2, CCNG1, GRB2, DNHD1, DPYSL2, ZBTB45, TMX3, GZMM, UBE2D3, CMIP, CD28, SIGIRR, S100A9, PLEKHA1, ARL8A, EPB41L5, NEK7, STRN4, RASA2, THOC1, RELB, WRN, DLG4, GPD2, GRPEL2, SNRPG, PLIN3, SLC31A1, LILRB1, IL4I1, CCDC97, ANAPC5, LMBRD2, SRSF7, RASGRP4, MX1, ARHGAP15, STMN1, DDX47, LILRB3, TRNT1, LGALS3BP, ACP2, CD2BP2, ADAP2, TBL1X, TTYH2, TEP1, ARHGAP11A, ZBTB20, CCL4L2, DNAJB11, ADAM28, LRIG2, MCM6, CREB3L2, PGLS, ARF6, CENPU, SCO2, ATP6V0D1, CCR10, SSNA1, BST2, RBBP9, GPHRA, MELK, RPL31, VIL1, CDR2, HIBCH, SLC25A36, BACH2, MPHOSPH8, ZRANB1, MYL9, NR2C2AP, TAL1, USP45, IKZF5, SLC39A11, NETO2, ELMOD2, TNFSF8, SYTL3, SIRPA, PNPT1, ATP1A3, NARS2, ELP2, CCL3, MRPL9, GOLIM4, FICD, TOP2A, BMPR1A, LGALS1, GNA15, TNFRSF17, PLRG1, CMTM3, RXRA, SLFN11, RIOK2, U2SURP, NSUN6, EMC10, OXSM, CFAP20, LRP1, MEFV, CCR9, FZD6, MAN2B1, NCAPH, SGSH, SPTB, GORASP2, SEC11C, SNX14, XK, MSI2, PAICS, PRKCD, SLC37A1, ABCD3, FRAT2, SLC30A9, KPTN, PRKCSH, CD8A, NCF1, VKORC1L1, VWA8, EPHX2, SMC2, ETFDH, JUND, CD7, CSF1R, HSPB1, DPH5, LRPPRC, TMED9, FANCI, NELFB, PLXNB2, FCN1, PIBF1, TXN2, BIRC5, ZNF287, SIGLEC14, CAPG, SLC43A3, MEIS1, GTF2E2, CORO1B, MRPL42, DPM1, ACP5, RPL10A, CDC45, PDE7A, RSAD2, CWC22, LMNA, SPNS1, TIMMDC1, RAPGEF6, SF3A2, PEX1, PPP2CB, TTK, ADH5, ABCB1, ACSS1, COG2, HNMT, CD83, CTTN, GLIPR2, HBZ, CCNH, ACO2, ALDH1L2, SCD, TUBD1, FAM169A, PIGS, AGTRAP, CCNT2, METTL18, ANAPC16, DNAJC10, ISG20L2, IGF2BP2, CLSPN, MBIP, TTYH3, C5, MAP3K11, PIGL, PLEC, CFL2, ABLIM1, MCM4, TMEM170A, SASS6, AP3D1, ZNF83, RNASE3, RTN1, NDUFS6, METTL4, SPAG5, SLC25A17, SLAMF7, ALDOC, NCK1, TCEA3, FBP1, TAP2, SERPINH1, PACSIN2, PDIA5, SHPRH, IL6ST, LGALS3, PPP6R1, CXCL16, NIT2, OAZ2, SCAMP2, TXK, CRYZ, SLC16A3, KIF14, SLC35F2, CRAT, ASB6, IFIT2, HNRNPUL1, PEA15, CHD7, FADD, PIGB, LEF1, EGR1, COPG1, MARCO, SLAMF1, EIF2S1, FOS, YWHAH, IFT57, PEX3, CAPNS1, KCNMB1, CIT, ATAD1, SLC1A4, RAB27B, PCSK6, PPP4C, EPS8, SLC27A3, ETHE1, LGALS9, AHCY, PTAR1, ATR, PRP4K, CBLB, SMC4, GALNT1, SYNE3, CTPS2, RRM2B, HERC2, MRPL21, MYOF, HIVEP2, POC5, SLC7A5, SLC38A10, BLNK, TYMP, DOK3, REEP4, TFG, PTPN22, AHCTF1, TNRC6C, CCNB2, PRRC2A, SRR, TUBA8, CDCA5, MEF2C, TCF4, SLC25A39, ARAP2, PYHIN1, AHSP, CXCR4, TSPO, COPZ1, FKBP2, SRSF6, HECTD3, CDKN2D, PDZK1IP1, TC2N, HCK, TIMD4, CCDC18, RPS9, TNFAIP2, SERINC5, METTL15, DZIP3, MTA3, PAK1IP1, WDR19, LILRB4, CLK1, TUBB1, CBX7, EAF2, ZNF75D, SH2B3, SPATA20, LPAR5, STRBP, RAB11FIP1, MKI67, TLR7, CEBPA, ORC4, DENND2D, GTPBP2, ZNF706, PPP3CC, CCDC141, SLC38A5, ALG5, TNFSF14, NUGGC, TMEM109, LPCAT3, OSGEPL1, CDC23, GMPR, TRIM22, CALU, GTF3C3, NMT2, CEP290, TRDMT1, C1QA, CXCR1, LAMC1, IL1B, CASP1, CHEK1, TSEN15, ODF2L, ANXA2, KIF20A, OSBP2, CAPN1, GLDC, GABARAPL1, UQCRC2, SLC27A4, SHTN1, DIAPH3, RRM2, ELL2, SELP, GCNT4, CLN6, ATP6V1C1, RABL3, MTFR2, PDIA4, BUB1B, GPRASP1, PDIA6, KLRC1, CTDSPL, LANCL1, UXT, GAA, NOG, TPP2, ZNF184, SIGLEC1, DBT, SSR3, CITED2, ITGA6, CLEC2B, CCDC43, RASGEF1A, CRYZL1, TKT, RBM39, TRAT1, WAS, SKIC3, MAST3, PRPS1, CFH, RPS21, TSPAN33, NOP58, CNOT2, SBNO2, MBD4, CCDC51, HIBADH, FCAR, ANXA7, FHOD1, INPPL1, TRIM5, ALYREF, AURKB, LZIC, COG6, RBBP8, OAS3, SNX2, YOD1, ARRB1, CD101, FCGR3A, QSOX1, IFFO2, MAL, E2F2, VEPH1, QTRT1, RARS2, KCNE3, ADGRA2, GRAP, GPR132, MAP2K5, PTCH1, TLN1, AFG2A, OGFR, PSMB4, MRPS11, IL18RAP, CDCA2, LDHB, SUPT20H, STAT1, MTM1, CD63, WDR81, ARHGEF9, PPIAL4A, ZNF354B, TPM1, ZNF540, NT5DC1, CCDC144A, ZSCAN16, NUF2, PBX2, TBC1D32, PLK1, CXCR5, NPAT, ARHGEF10L, BDH2, TTN, NR4A2, SIGMAR1, KIF18A, B4GALT5, ATG4C, SGTA, SYAP1, LRRC59, TOP3A, SREK1, MFAP3L, ESAM, RBM14, CAV1, ATP6V0C, RBL2, PLAGL2, SLC35F6, RPS17, GNL2, COX7A2, NUDCD2, ZDHHC13, SDCBP, CDC14A, INF2, PEX2, ALOX5AP, NBEAL2, DCUN1D1, ZNF107, SPX, POLR2A, NDRG3, ZNF708, ECH1, MS4A4A, TXNDC12, FMNL2, PSMD5, YIPF4, MCM8, MYLK, ARGLU1, ZFP14, NUBP2, NOSIP, COTL1, USP8, CARNMT1, KLRF1, NAE1, CHI3L2, YBX3, LDHA, CD1E, ITM2A, RAD18, CENPC, BLVRA, UBASH3A, MYEF2, NFIC, ITGB5, CWF19L2, SRCAP, CES1, VIPAS39, LGALS12, EIF4B, SPATS2, MLLT3, KPNA2, GAS7, MAML2, POR, HPGD, SUMF2, RTTN, IL18R1, GZMK, RPS13, GPR15, PTPN4, ADPRM, ARID4B, LGALSL, DRAP1, CDKN1A, SLC35A3, CA2, FAH, TRMT11, PTTG1, ALG8, PSMA2, USP16, USF1, SKAP1, PPP1R15A, HNRNPH2, PSMA6, GNAQ, HNRNPF, ARB2A, WDR33, SERPING1, SPOCK2, CXCR2, HGH1, SH3BGRL3, TXNDC11, EPN1, RGS2, STON2, TFDP1, PDLIM1, DOCK9, DUSP1, MCFD2, LMAN1, RARA, ZNF345, CLEC12A, CD96, FKBP8, CLC, MAN2B2, SCAI, MRPL20, HMOX1, APOBR, LTV1, CBFA2T3, WWP2, BLZF1, BRI3BP, TDP1, ZEB1, NDUFAF7, EIF3F, RASGRF2, TCF7L2, GOLT1B, UBB, RPL12, FOXM1, TP53INP1, G6PD, ABI3, PPIP5K2, HMGN4, TCIRG1, HIPK2, RHOB, SRC, UFM1, THEMIS2, EXOSC3, CLUH, PTBP2, DDX3X, KIR3DL2, LTBR, THRA, ALAS1, ACTN4, TLE3, GPRC5D, SLC31A2, PKHD1L1, SMU1, BCL3, CLIC2, TCL1A, BRCA1, PARD6A, CSE1L, NPRL3, TMPPE, SRXN1, CYC1, RAB8A, WASF2, HCFC1, KHSRP, GNPTG, ADAMTSL4, CSRNP1, PBK, MZB1, LDLR, DDX20, PPM1K, GINS2, PIAS2, MANEA, ORC1, SLC37A2, CD6, CIRBP, CCNA2, STAT2, NCOR2, CD38, LIAS, SMG1, CYTIP, KLHL27, CASP3, POLR3F, ZNF583, FURIN, RCC2, SFR1, DEPDC1B, KCTD5, GAB2, NME1, CD3E, CDA, HSDL2, CAPRIN2, PFDN6, DAB2, ALG9, NUP88, KCNJ2, LRRK1, CALHM2, MEGF9, DDAH2, AIM2, IFNGR2, CST3, TRAF3IP3, SH2B2, NSUN5, CFP, ATF5, ASAP2, TUBA1A, STAT6, TRIM23, KCNQ1, PLXDC1, VAMP8, KIAA0513, CFD, BBS4, MMRN1, COA1, UBE2J1, RASGRP3, MCM10, ZNF280C, NEU1, MYO1D, N4BP2, BLM, GPR18, SZRD1, CR2

Column: 41598_2023_31797_MOESM9_ESM.xls-Table_S8-Unnamed_1
Caption: were used to build the model (C-index = 1, P < 0.01) (Supplementary Table **S8**)  Supplementary Table S8
Genes (10): RHEBL1, MARVELD3, B4GALT4, ACSM1, EPHB3, DHX58, GALNT13, OR5B3, DIP2B, OR10G8
